Paper: PMC5760014
Source: Rummagene, which extracts columns of genes from supplementary tables. Genes are given as human symbols even where the study used another organism, and not in the table's order.

Column: pmed.1002487.s015.docx-0-Gene
Caption: on Chr 6 in peripheral blood mononuclear cells, lymphoblasts, and the human brain (see **S5 Table**)  cis-eQTLs between FTD and immune-mediated disease shared risk SNPs and associated genes across a variety of tissues.(DOCX)  Click here for additional data file
Genes (14): AGPAT1, BTNL2, DCC, GPSM3, HLA-DQB1, HLA-DRA, MAPT, NSF, PAQR8, POLR1F, SLC2A13, TNS3, TRIM15, TRIM26

Column: pmed.1002487.s013.docx-0-Nearest_Gene
Caption: Overlapping loci between PSP and immune-mediated diseases at a conjunction FDR < 0.05.(DOCX)  Click here for additional data file
Genes (6): FAM76B, IRF4, MLN, PLEKHM1, WNT3, XCR1
